Paper: PMC12780038
Source: Rummagene, which extracts columns of genes from supplementary tables. Genes are given as human symbols even where the study used another organism, and not in the table's order.

Column: 41420_2025_Article_2922.nxml-Table_4-Name
Genes (7): MAP1LC3A, ADORA2A, TGM2, AVPR1A, KMO, P2RX7, GLS
